Paper: PMC7701506
Gene lists read by software from the paper's tables and supplementary files (Rummagene). Names were converted to human gene symbols, whatever the organism studied; row order is not kept.

Column: JCMM-24-13346.nxml--ID
Caption: of the expression levels of 83 mRNAs with overall survival (OS). A total of **2**  The results of univariate Cox proportional hazard regression analysisLYZSPI1FPR3TYMPFBP1FERMT3APOC1CTSSFCGR2AGPSM3CCR1MAFBPLEKHAVCR2MNDAMSR1PIK3AP1UCP2NPC2C1QALCP1PTAFRSLC7A7C3AR1ABI3SAMSN1LAPTM5BCL2A1
Genes (28): ABI3, APOC1, BCL2A1, C1QA, C3AR1, CCR1, CTSS, FBP1, FCGR2A, FERMT3, FPR3, GPSM3, HAVCR2, LAPTM5, LCP1, LYZ, MAFB, MNDA, MSR1, NPC2, PIK3AP1, PLEK, PTAFR, SAMSN1, SLC7A7, SPI1, TYMP, UCP2
